Paper: PMC12130324
Source: Rummagene, which extracts columns of genes from supplementary tables. Genes are given as human symbols even where the study used another organism, and not in the table's order.

Column: 44320_2025_98_MOESM2_ESM.pdf-4-ZBTB38
Genes (5): ZFP36, ZBTB7B, ZMYND8, ZC3H4, ZFP36L2

Column: 44320_2025_98_MOESM4_ESM.pdf-0-DDX11L1
Genes (47): KIAA2013, GADD45A, MRPL37, TRIT1, ENO1, AP4B1, KIF2C, CYP2J2, STK40, CROCC, PLK3, DENND2D, KLHL21, LRP8, IFI6, RNF186, FOXD2, LRRC8B, HIVEP3, SERINC2, TMEM51, CD58, ARHGEF16, CAMTA1, FBLIM1, FAM76A, TXNDC12, KDF1, GALE, RNF223, BMP8B, NADK, OR4F29, DHDDS, PIK3R3, GFI1, AKNAD1, EPHA2, CTRC, FOXJ3, SFN, SYTL1, MAST2, SLC71A1, SH3GLB1, NHSL3, HMGN2

Column: 44320_2025_98_MOESM4_ESM.pdf-0-CACNA1E
Genes (44): PCBD1, SLC25A28, NRP1, GPR137B, PPP2R5A, GTPBP4, HKDC1, ELK4, NID1, NT5C2, BTG2, ACTN2, NLRP3, PALD1, VDAC2, FBXL15, LAMC2, NOLC1, ATF3, ZNF695, LIPK, PFKFB3, IRF2BP2, PGBD2, MXI1, VCL, KCNK1, COLGALT2, POFUT4, STN1, KIAA1217, ZNF438, INAVA, PHLDA3, CYP2C8, KAZALD1, PSEN2, FH, EXOC6, MYOZ1, SERTAD4, RNF187, CD46, EGR2

Column: 44320_2025_98_MOESM4_ESM.pdf-0-ATL3
Genes (47): SP1, GDPD4, SCAF11, MACROD1, DIP2B, MRPL11, DDX47, KRT78, ST14, PRMT8, BCL9L, APOLD1, SLC38A2, KMT5B, CDC42BPG, SYVN1, FADD, BICD1, DPP3, KRT8, FKBP2, ENDOD1, ALG10, TREH, ZNF384, MANSC1, MYEOV, STIP1, ATF1, MRE11, LRFN4, OVOL1, RBM14-RBM4, CAND1, ITPR2, RAB5B, BCDIN3D, TPCN2, BUD13, RBM4B, PANX1, BIRC3, TOP6BL, ATF7IP, EIF1AD, LRP5, DYRK2

Column: 44320_2025_98_MOESM4_ESM.pdf-0-SLC7A5
Genes (47): CDK10, EIF1, IL17C, KDM6B, GLOD4, TRAF4, PFN1, SPNS2, BANP, TRIM37, SRSF1, AKAP1, THRA, YBX2, CLTC, GRAPL, GLTPD2, TEX14, GRAP, BHLHA9, NFE2L1, SP2, MAP3K14, ZNF276, MMD, PIEZO1, EPN2, MNT, ZNF232, GRB7, USP32, RPH3AL, ARHGAP23, PIGW, TOM1L2, ZNF778, PRDM7, CORO6, POLR2A, PLD6, MLLT6, TOB1, JUP, TNFAIP1, SPOP, CCDC200, PRR15L

Column: 44320_2025_98_MOESM4_ESM.pdf-0-ARHGDIA
Genes (47): TIMM29, ROCK1, FZR1, ADAMTSL5, NOTUM, UHRF1, KANK2, TMED1, QTGAL, FN3KRP, KHSRP, CCDC57, ZNF443, TCF3, ARHGEF18, DPP9, FASN, YJU2, DNMT1, DNM2, WDR45B, MISP, ZNF77, SERPINB8, STK11, GADD45B, NEDD4L, GATA6, ZBTB7C, CIRBP, HOOK2, TRIR, SALL3, DOT1L, SH2D3A, DUS3L, FOXK2, SH3GL1, JUNB, SMAD2, ZNF491, DOCK6, PRR36, CABLES1, MED16, CYB5A, ARHGAP45

Column: 44320_2025_98_MOESM4_ESM.pdf-1-MDM2
Genes (45): PILRB, HPD, SNAI1, RSRC2, SULF2, BCL2L1, LURAP1L, DYNLRB1, BICDL1, PGAM5, SFSWAP, RBM39, ATP6V0A4, FAM222A, CHRAC1, PRRC2B, ANHX, MICU2, AHCY, YEATS4, C20orf144, CDK17, IFT88, MLXIP, PHLDA1, IL1RAPL1, MLEC, NCOR2, CHD6, PIGU, SIRT4, MMAB, RALGDS, TPCN1, ARFGEF2, GTF3A, CIT, KSR2, UBE2N, ZNF341, EEA1, RAD23B, MFHAS1, SLC35H1, FAABTP

Column: 44320_2025_98_MOESM4_ESM.pdf-1-CYB561
Genes (44): STEAP2, TECPR1, SEMA3A, ZFAND5, TRIM65, FBXO24, H3-3B, ENPP7, PTPN12, TIAM2, SLC38A10, MXRA7, GTF2IRD1, GRB2, MSMP, ZP3, GTF2I, ITGB4, PHTF2, LLGL2, TBC1D16, JPT1, CBX4, SSC4D, RPTOR, AFMID, FAM133B, HSPB1, ACOX1, ZNF696, CBX8, SRSF2, USP36, NPTX1, MCRIP1, BAHCC1, BMP15, ACTG1, GOLGA1, PGS1, DPYSL2, DTX2, SEPTIN9, POM121C

Column: 44320_2025_98_MOESM4_ESM.pdf-1-SYCE2
Genes (48): SPRY3, SIPA1L3, RHPN2, OSTF1, PLS3, ARID1B, RNF38, SPINT2, RASA4, AKAP8, AP1M1, SERPINE1, IFRD1, THAP8, FGF16, ATRX, C19orf33, DPF1, CXCR3, LSR, ELL, B3GNT3, KLF10, KXD1, SCRIB, MAP1S, MRPL34, SYPL1, CATSPERG, ZNHIT1, MUC12, PTPRN2, KCTD15, GATAD2A, TMEM141, SPIN4, ZNF875, MYL10, RABEPK, SLC12A9, GDF15, RBM42, LRP3, PDE4C, GRAMD1A, PBX4, ZXDA, RPL18A

Column: 44320_2025_98_MOESM4_ESM.pdf-2-POLR1G
Genes (52): TCF23, DMPK, JOSD2, NOSIP, SRSF10, SLC17A7, ASAP2, UBE2S, TSLIG3A, TP53I3, AGBL5, MRPL33, AP2S1, MYH14, VASP, FOSL2, TPO, MAPRE3, WDR43, SCAF1, IRF3, FOSB, SOX11, ODC1, ID2, BICRA, RAB10, ZC3H4, IGFL4, RPS9, EMP3, ERCC1, FAM110C, KLF11, ADCY3, LAPTM4A, HYDIN, EPN1, RNF144A, EPS8L1, IRF2BP1, OPA3, TMEM18, ODAD1, RDH13, SACK1E, FUT1, SH3YL1, SULT2B1, SDC1, RRM2, KMT5C

Column: 44320_2025_98_MOESM4_ESM.pdf-2-EBLN2
Genes (41): USP13, ABLIM2, MCCC1, ACAP2, SLBP, PLXNA1, USP17L11, SIAH2, DLG1, TM4SF18, PIGX, FNDC3B, TBC1D1, CPZ, LIPH, POLR2H, LEKR1, MYNN, BFSP2, GOLIM4, TSC22D2, PDE6B, TM4SF1, FAM53A, TBL1XR1, MGLL, HES1, GPR160, CLDN1, KALRN, SLC34A2, CCNL1, C3orf52, SOX14, TIPARP, MISO1, BCL6, ECT2, PLD1, USP17L20, EPHB3

Column: 44320_2025_98_MOESM4_ESM.pdf-2-SLC9A3
Genes (43): HOMER1, FLOT1, SLC12A7, F2RL1, ANKRD31, PIK3R1, ANKHD1-EIF4EBP3, JADE2, PPP1R18, CRIP3, SERINC5, SEMA6A, EGR1, CSNK1A1, TNFRSF21, ZSWIM6, TERT, NRN1, ANKRD55, AARS2, SERPINB1, ZNF608, RUNX2, DDX41, LY86, PIM1, DSP, IER3, CDKAL1, CYSTM1, CCDC112, RAPGEF6, H4C8, CNPY3, HSP90AB1, KIF20A, VEGFA, RIPK1, APBB3, EMB, CD180, C5orf24, DBN1

Column: 44320_2025_98_MOESM4_ESM.pdf-2-PDAP1
Genes (46): MACC1, HIBADH, POLR2J3, GNA12, FAM3C, OGDH, PHYHD1, USP42, ETV1, NUDCD3, CLIP2, EIF2AK1, ICA1, ZMIZ2, SBDS, LANCL2, DDX56, CDC14B, AGR3, AGPAT5, ACTB, POLD2, H2AZ2, AP5Z1, UPP1, CHN2, VOPP1, COBL, RABGEF1, ST18, ABCB8, TNRC18, TMEM248, ARL4A, THOC2, PRR15, ITGB8, HOXA3, PPIA, ZNF92, ABHD11, CLDN4, TAX1BP1, OSBPL3, MRPS17, MALSU1

Column: 44320_2025_98_MOESM4_ESM.pdf-2-CUX1
Genes (25): POU5F1B, SLC1A1, SMOC2, KBTBD11, PUF60, TMEM242, ZDHHC14, ESYT2, GOLGA7, ZNF775, SLC39A4, DYNC2I1, CYC1, FER1L6, EZH2, EBAG9, ARHGEF5, SNTB1, AZIN1, KAT6A, EIF4EBP1, SYNJ2, SNX9, POTEA, REPIN1

Column: 44320_2025_98_MOESM4_ESM.pdf-3-ATL2
Genes (15): TUBB4B, SLC1A4, MSH2, RTN4, SLC2A8, SLC25A51, EPCAM, MSH6, PPM1B, ACYP2, NTRK2, SOS1, SPRED2, EHBP1, SPTBN1

Column: 44320_2025_98_MOESM4_ESM.pdf-3-SLC52A3
Genes (10): ID1, DEFB115, SPIN1, OVOL2, NRARP, PLCB1, DSTN, CDC25B, NIBAN2, SPTLC3

Column: 44320_2025_98_MOESM4_ESM.pdf-3-PAQR8
Genes (12): SH3BGRL2, SACK1B, KHDRBS2, SLC2A12, PRDM1, TPBG, SPTAN1, PM20D2, KLHL31, MYB, PTP4A1, TRAM2

Column: 44320_2025_98_MOESM4_ESM.pdf-3-ZNRF2
Genes (11): FAM20C, SNX8, ADAP1, FAM120B, FKBP9, MAFK, WDR27, TMEM184A, MICALL2, UNCX, UBE2D4

Column: 44320_2025_98_MOESM4_ESM.pdf-3-ZNF775
Genes (13): SYPL1, CUX1, RASA4, CXCR3, IFRD1, ZNHIT1, MYL10, ATRX, MUC12, FGF16, SLC1A1, SERPINE1, SPIN4

Column: 44320_2025_98_MOESM5_ESM.pdf-0-ZNF185
Genes (47): DPYSL2, SPEG, FGL2, FCGBP, FKBP14, CASP7, NFIC, GCNT1, UNC13D, TUBB4B, SERP2, F13A1, RACGAP1, NRP1, ATP2B4, SLC22A3, INSIG1, TESC, SCN5A, HAS2, SIT1, CMBL, PCSK5, TFAP2C, SLC1A1, MERTK, ACAA2, IFI6, ARHGAP23, CDCA7, MUC6, GSN, CCNB1, CADPS, BMF, SLC6A19, TENM2, MYLIP, NTN4, CCL24, HID1, NOTCH3, GPC4, BAHCC1, VGLL4, LPIN2, VAC14

Column: 44320_2025_98_MOESM5_ESM.pdf-0-NDFIP2
Genes (47): NFE2L1, TUBA1C, DLX2, ZKSCAN1, TPCN1, SLC35F5, ZFP36L2, SACK1D, ENPP4, FOSL2, STEAP2, LAMA5, TGFBR3, MYL9, NR6A1, PLXND1, DUSP4, GCOM1, FAM171A1, CPVL, GOLGA7B, OTULINL, ALPG, PPL, HSD17B10, PBK, LAMC2, PTK7, NTSR1, PKP1, ATP6V1C2, PPP1R9A, KDM6B, NECTIN4, PKM, TNC, MUC17, SHF, SLC52A3, DPY19L1, FTH1, SLC9A3, HES6, AMOTL2, DISC1, SLC25A36, TVP23B

Column: 44320_2025_98_MOESM5_ESM.pdf-0-RAB5A
Genes (47): SLC15A1, GOT2, GPR107, PTPRF, TANGO6, CNGA1, PCBP3, JMY, F8, NEK2, WWC2, HNRNPM, MINDY2, PRSS23, SUSD6, MCC, CYC1, SORL1, ARHGAP18, PNPLA3, AFDN, MCM5, GABRE, SECISBP2L, COQ2, MXI1, MYO15B, SOX8, IRF1, JAG1, ABTB2, CEACAM6, TMPRSS3, FGFR1, CBFA2T2, GOLGA3, KLHL29, HMOX2, SH3PXD2B, NPTX2, PHYH, LATS2, ARHGAP6, GDF10, RAB11FIP2, MUC4, RRM1

Column: 44320_2025_98_MOESM5_ESM.pdf-0-UGCG
Genes (47): DRD2, SLC25A33, ZNF608, PLB1, RAB30, B4GALNT3, RNASET2, ZNF217, KIF22, NABP2, TMSB10, VPS35L, APOL2, CAMTA2, ITGB6, WDR44, HMGCR, ELAVL2, HSBP1, MELTF, TNFSF15, C15orf62, UBE2S, FBLIM1, CD44, TRIM29, IL27RA, MYEF2, CDKN3, KRT15, CNNM4, HBP1, UBE2E2, MPRIP, P2RX4, PTTG1, MEF2C, ADM, CEP55, SLC2A1, KLF10, PRDM1, UBASH3B, PC, PRKX, EEIG1, GSDMB

Column: 44320_2025_98_MOESM5_ESM.pdf-0-ACSL6
Genes (47): PGD, SAE1, TMEM62, CLDN9, MEF2D, ABCC2, LAT2, CXCL16, RMND5A, PVRIG, CAPS2, SERTAD2, PTDSS1, MFSD12, XRCC5, TRIP13, DYNC2I2, MGST2, IGF1R, SAMD3, CCDC146, UTP14A, ZFAND5, CHRM3, GRIK4, FAM131B, FRMD5, NEURL1B, MYRIP, MAP7D2, SLC22A23, TNS4, ENPP5, KCTD15, PARK7, MYB, SEC22B, ARHGEF10L, FYN, BICDL1, HGD, FNDC3A, SMARCE1, KCNK1, GGCX, NT5C2, FLNB

Column: 44320_2025_98_MOESM5_ESM.pdf-0-RASAL1
Genes (47): NABP1, DDX39A, CD320, CPXM2, KIT, FAM81A, DLX3, CORO2B, DAPK2, TMPRSS2, WFDC3, PLEKHG6, FGD3, MSMO1, FEN1, CGN, CHAC1, PPFIBP1, CASK, TRABD2A, TSPAN2, CALCOCO1, PELI1, SLFN5, ARRDC4, L1TD1, ENPP1, PLEKHG1, CDKN2B, TINAGL1, NRN1, IDI1, PKHD1, TRIM28, ABCA1, ERN1, HIPK2, ST3GAL4, DNTTIP1, TPD52L1, STYXL2, PRDX2, TOM1L2, GALNT3, LRP3, MAP4K4, EPHB3

Column: 44320_2025_98_MOESM5_ESM.pdf-0-ENO1
Genes (47): LSM4, BUB1, MARK1, RALGPS1, ATP1B1, RNF144A, PLEKHG5, LRP11, CDC20, UHRF1, CYB5B, ZNF12, RASGEF1B, TUBB6, TMEM106B, KIF20A, ACSF2, KLF4, CDK18, ATP5F1A, AP1S2, PITX1, MCM3, FYCO1, CCND2, OGN, B4GALNT2, MSLN, GINS2, TMEM63A, CCDC9B, FASN, KPNA2, WSB1, TRPV3, ALPP, NBEAL1, KRT80, MUC12, CLMN, CHI3L1, MAD2L1, ACVR1B, PSMA6, DEPDC1B, NOS3, REN

Column: 44320_2025_98_MOESM5_ESM.pdf-0-PPP1R14C
Genes (47): RIMBP2, RET, ZSWIM6, PRSS8, MAPRE3, PAX8, TNFAIP1, GLUL, HMBS, BUD13, DSCC1, KEAP1, CFAP53, TNFRSF21, SMOC2, CAB39L, PLA2R1, AHCY, RIT1, UACA, PPP1R26, STEAP3, FHOD3, SH3RF1, ALG10B, DEPDC7, MRPL11, PUF60, HMGB1, PIGC, MRPL4, HECA, PREX1, NCOR2, BAMBI, ATP6V0D1, BNIP2, NOTUM, USP13, ST6GAL2, HASPIN, GNAQ, KSR1, VEGFA, TOR3A, LSM3, HERPUD1

Column: 44320_2025_98_MOESM6_ESM.pdf-2-HNF4G
Genes (13): ASCL2, BCLAF1, AHI1, HBS1L, ST3GAL4, ALDH8A1, ZFP36L2, NOTCH3, GATA6, MFNG, MAP7, B4GALT1, IL20RA
